Gene lists read by software from the paper's tables and supplementary files (Rummagene). Names were converted to human gene symbols, whatever the organism studied; row order is not kept.

Genes (2239): AACS AAK1 AAMDC ABCA1 ABCC1 ABCC3 ABHD14A ABHD17C ABHD2 ABHD4 ABHD5 ABLIM3 ABRAXAS1 ACAA1 ACAA2 ACACA ACAD11 ACADM ACAP3 ACAT2 ACBD7 ACER2 ACKR1 ACKR3 ACLY ACO2 ACP5 ACRV1 ACSBG1 ACSM4 ACTN1 ACTN4 ACTR3B ACVR1B ADAM12 ADAM17 ADAM23 ADAMTS1 ADAMTS18 ADAMTS3 ADAMTS4 ADAMTS6 ADAMTS9 ADAMTSL2 ADAMTSL4 ADAP2 ADARB1 ADCY3 ADCY6 ADCY7 ADD2 ADD3 ADGRG1 ADGRG2 ADGRL2 ADIRF ADM5 ADORA2B ADRA1D ADRB2 ADRM1 AFAP1 AFAP1L2 AFG3L2 AFMID AGFG2 AGPAT1 AGTRAP AHNAK2 AHR AIMP2 AJUBA AK4 AK5 AKAP12 AKAP8L AKT1 AKT3 ALDH1A3 ALG1 ALG12 ALOX12 ALPK1 ALPK3 AMDHD2 AMH AMMECR1 AMN1 AMOTL1 AMOTL2 AMPD2 ANAPC15 ANGPTL2 ANGPTL8 ANK3 ANKEF1 ANKFY1 ANKRD1 ANKRD11 ANKRD29 ANKRD30BL ANKRD37 ANKRD40 ANKRD55 ANKS1B ANO2 ANO6 ANO9 ANXA2R ANXA3 ANXA6 ANXA9 AOPEP AP2S1 AP3M2 AP4M1 APBB2 APC2 APCDD1 APEH APLN APLNR APOL1 APOL2 APOL6 APPL2 AQP11 AQP3 AR ARAP1 AREL1 ARF3 ARG2 ARHGAP10 ARHGAP18 ARHGAP23 ARHGAP24 ARHGAP29 ARHGAP30 ARHGAP5 ARHGDIA ARHGEF16 ARHGEF25 ARHGEF28 ARHGEF40 ARID5B ARIH2 ARL13A ARL2BP ARMC5 ARMCX2 ARMCX3 ARMCX4 ARPC1B ARPC5L ARR3 ARRDC3 ARRDC4 ARSG ARSL ARVCF ASAP1 ASAP2 ASB14 ASB16 ASB9 ASPDH ATF3 ATF6 ATF7 ATG101 ATG4D ATG9B ATOSB ATP11C ATP13A2 ATP1A1 ATP2A3 ATP2B1 ATP2C2 ATP5ME ATP6V1C2 ATP8B2 AVPR2 AXL AZI2 B3GALNT1 B3GAT2 B3GAT3 B3GNT5 B3GNT7 B3GNT8 B4GALNT4 BAALC BACC1 BACE1 BACH2 BAD BANK1 BATF3 BBC3 BCAP31 BCDIN3D BCL2 BCL2L1 BCL2L11 BCL3 BCL6 BCL6B BCL7C BCL9L BDKRB2 BDNF BECN1 BET1L BIN3 BLOC1S6 BLTP2 BMAL2 BMERB1 BMP2K BMP8A BMPER BMPR1A BMPR2 BMX BNIP2 BOK BORCS6 BPGM BPHL BRD3 BRF2 BRICD5 BSCL2 BTBD19 BUD31 BZW2 C11orf71 C11orf91 C12orf57 C12orf60 C15orf61 C15orf62 C17orf107 C19orf33 C1QTNF1 C1QTNF6 C1R C1S C1orf198 C1orf21 C1orf74 C20orf144 C20orf204 C20orf96 C22orf23 C2CD4A C2CD4B C6orf132 C8orf33 C8orf88 CA14 CABLES1 CABYR CACHD1 CACNA2D1 CACNA2D2 CACNB2 CACNG6 CACTIN CALB1 CALCRL CALD1 CALHM4 CALHM5 CAMK1 CAMK2D CAMSAP1 CAMTA2 CAND2 CAP1 CAP2 CAPRIN2 CARD11 CARD14 CARM1 CARMIL1 CASK CASP1 CASP12 CASP9 CASQ1 CASZ1 CATSPERH CAV1 CAV2 CAVIN2 CAVIN3 CBLIF CBLL1 CBLN3 CBR3 CBX4 CBY1 CCAR2 CCDC107 CCDC190 CCDC200 CCDC32 CCDC39 CCDC51 CCDC6 CCDC68 CCDC71L CCDC78 CCDC80 CCDC85A CCL16 CCL2 CCL23 CCN1 CCND1 CCNE2 CCNK CCNYL1 CCZ1 CD151 CD160 CD27 CD274 CD302 CD34 CD37 CD47 CD59 CD83 CDC25B CDC42BPA CDC42BPB CDC42EP3 CDC42EP4 CDC7 CDCA7L CDH12 CDH13 CDH2 CDH24 CDH5 CDHR2 CDK2AP2 CDK4 CDKL1 CDR2 CDYL2 CEACAM1 CEBPB CEBPD CELF2 CELSR1 CEMIP CEMIP2 CENPO CEP170 CEP295 CEPT1 CERS2 CERS6 CETP CFAP119 CFAP126 CFAP157 CFAP251 CFAP410 CFAP57 CFAP92 CFI CGNL1 CH25H CHAD CHCHD4 CHCHD7 CHERP CHKA CHMP1B CHMP6 CHRNA1 CHRNA3 CHRNA5 CHRNE CHST1 CHST2 CHST7 CHSY1 CHSY3 CIBAR1 CIDEB CIITA CISD2 CITED2 CKLF CLCC1 CLCN4 CLCN6 CLCN7 CLDN10 CLDN14 CLDN18 CLDN5 CLEC10A CLEC2B CLEC9A CLIC2 CLIP2 CLMB CLMN CLN5 CMIP CMTR2 CNBD2 CNN3 CNOT1 CNOT12 CNTD1 CNTNAP3 CNTNAP3B COCH COG2 COG5 COG8 COL11A1 COL12A1 COL18A1 COL1A2 COL4A2 COL5A1 COL8A1 COLGALT1 COMT COQ6 COQ8A COQ8B CORIN CORO2B CORO6 COX15 COX20 CPA3 CPAMD8 CPE CPLANE1 CPLX1 CPM CPNE3 CPNE5 CPNE8 CPPED1 CPT1C CPT2 CRACDL CREB3L2 CREB5 CREG2 CRELD2 CRIM1 CRMP1 CRYBG3 CSF2RB CSF3 CSNK2A2 CSPG4 CTBP1 CTBP2 CTBS CTHRC1 CTNNBIP1 CTSL CUBN CUEDC1 CX3CL1 CXCL11 CXCL16 CXCL2 CXCL3 CXCL5 CXCR4 CXCR6 CYB561A3 CYB5D1 CYBA CYBC1 CYP26B1 CYP3A5 CYP4X1 CYP51A1 CYTH1 CYYR1 DAAM2 DACH1 DAG1 DCAF12L1 DCBLD1 DCBLD2 DCDC2B DCHS1 DCLK1 DCN DCST1 DCUN1D3 DDAH2 DDIT3 DDIT4 DDR2 DENND11 DENND2B DENND5A DENND5B DERL1 DERL3 DEXI DGCR8 DGKD DHCR7 DHH DHODH DHRS13 DHRS3 DIMT1 DIO1 DIPK1B DIPK2A DIPK2B DIXDC1 DKK2 DKK3 DLC1 DLG5 DLGAP4 DLK2 DMD DMPK DNAH17 DNAJC11 DNAJC12 DNAJC14 DNAJC30 DNAJC6 DNAJC9 DNASE1 DNASE1L1 DND1 DNMBP DNPEP DOK5 DOT1L DPY19L1 DRC11 DRC2 DRC3 DRC4 DRG2 DRP2 DTD2 DTX3L DUOX1 DUSP18 DUSP22 DUSP23 DUSP5 DXO DYNC1H1 DYNC1LI2 DYNLT5 DYRK4 EAF1 EBF3 EBPL ECI2 ECM1 EDC3 EDEM1 EEF1D EEIG2 EFCAB10 EFCAB13 EFNB1 EFNB2 EFR3B EGLN3 EGR1 EHBP1L1 EHD1 EHD4 EIF2AK3 EIF2B2 EIF3I EIF4B EIF5A ELAPOR2 ELFN1 ELL ELL2 ELMO3 ELN ELOVL4 EMC10 EMC4 EMC6 EMILIN2 EMP3 ENC1 ENDOG EPB41L4A EPC1 EPHA2 EPHB1 EPN2 EPS8 EPSTI1 ERCC1 ERCC6 ERICH6B ERVK3-1 ESM1 ESR2 ETNK2 ETS2 ETV1 ETV5 EVA1A EVA1B EVI5 EXO5 EXOC7 EXOSC10 EXT1 F2R F2RL2 F2RL3 FADD FADS1 FADS2 FADS3 FAM107A FAM110D FAM114A1 FAM114A2 FAM124A FAM151A FAM167B FAM171A1 FAM171B FAM184B FAM186A FAM219B FAM229A FAM241A FAM53C FAP FARP1 FAS FASN FAT1 FAT2 FAT4 FBH1 FBLN2 FBXL18 FBXO11 FBXO48 FCGR2A FCN3 FDFT1 FDPS FEM1A FEM1C FES FGD1 FGD4 FGF16 FGFR1 FGFR3 FGFRL1 FHL1 FHOD1 FIGNL2 FILIP1 FILIP1L FIP1L1 FKBP3 FKBP5 FLG FLNA FLNB FLNC FLOT1 FLOT2 FLRT1 FLRT3 FMNL2 FMNL3 FMO1 FNDC3B FNDC4 FNIP2 FOLH1 FOS FOSL2 FOXC2 FOXK2 FOXL1 FOXM1 FOXN3 FOXO1 FOXP1 FOXS1 FRAS1 FREM3 FRMD4A FRMD5 FRMD6 FRMD8 FSCN1 FTH1 FUCA2 FUT2 FXYD6 FYRD1 FZD4 FZD6 GAB1 GABARAP GADD45B GALNT10 GALNT7 GAPDH GAS2 GAS6 GASK1B GATC GBA2 GBE1 GBP2 GCA GCHFR GCKR GCN1 GCNT7 GDAP1 GDE1 GDF6 GDF7 GDPD3 GEMIN7 GET4 GFER GIMAP2 GIMAP4 GIMAP6 GIMAP7 GIMAP8 GINS4 GIT2 GJA1 GLCE GLIPR1 GLIS2 GLIS3 GLRB GLRX2 GLS GLTPD2 GMDS GMFG GMPPB GNA11 GNA12 GNA14 GNAL GNB3 GNG5 GNPDA2 GNPNAT1 GOLGA2 GOLGA3 GOLGA7 GOLGA8A GOLM1 GOLM2 GP1BA GPAT3 GPAT4 GPD1L GPI GPM6B GPR146 GPR155 GPR161 GPR17 GPR176 GPR3 GPR68 GPRASP2 GPRC5B GPRC5D GPRIN3 GPS2 GPSM1 GPT GPX2 GPX4 GPX8 GRAMD1A GRAP GRAPL GREB1L GRIK1 GRIK4 GRIN3A GRM5 GRTP1 GSDMC GSDMD GSTM4 GTF2I GTF3C2 GYPC H1-10 H2AC15 H4C9 HABP4 HACD1 HBEGF HDAC1 HDAC9 HDDC3 HDHD2 HDHD5 HDLBP HECTD3 HEG1 HELB HERC6 HERPUD1 HEXA HEXIM2 HGF HGS HHEX HHIP HIC1 HIGD1B HIGD2A HIP1R HIPK3 HK2 HLA-A HLTF HLX HMCN1 HMG20A HMGCR HMGCS1 HMOX1 HNRNPUL1 HOMER1 HOMER3 HOXA10 HOXA4 HOXA7 HOXB4 HOXB6 HOXD1 HOXD8 HRNR HS2ST1 HSD17B1 HSD17B11 HSD17B12 HSD17B2 HSD3B7 HSDL2 HSP90B1 HSPB1 HSPB6 HTR2B HTRA2 HVCN1 HYCC1 HYI HYPK ICAM2 ICAM3 ICAM4 ICAM5 ID1 IDH3A IDI1 IDO1 IDS IER2 IER3 IER5L IFI16 IFI35 IFIH1 IFIT5 IFITM1 IFITM2 IFITM3 IFNAR2 IFNGR1 IFT122 IFT20 IFT43 IFT57 IGF1 IGF2BP2 IGF2BP3 IGFBP1 IGFBP3 IL15 IL15RA IL17RA IL17RB IL17RE IL18BP IL18R1 IL1R1 IL1R2 IL23A IL31RA IL32 IL33 IL36R IL6 IL6R IL6ST IL7 ILK IMP3 IMPG1 INCA1 INHA INHBA INKA1 INPP4B INPP5A INSIG1 INSYN2A INTS10 INTS12 IPO9 IPPK IQCK IRAG1 IRAK1 IRAK2 IRF2BPL ITGA11 ITGA2 ITGA4 ITGA6 ITGB3 ITGB5 ITGBL1 ITIH2 ITM2B ITPKB ITPKC ITPR1 ITPRIPL2 JADE1 JADE2 JAG2 JAK1 JAK3 JAM3 JAZF1 JCAD JMJD4 JMJD8 JUNB JUND KANK1 KANK2 KANK3 KAT5 KAZALD1 KAZN KBTBD2 KCNIP3 KCNJ16 KCNMB4 KCNT1 KCTD10 KCTD12 KCTD21 KCTD3 KCTD7 KDM2B KDM4A KDSR KHNYN KIAA0040 KIAA1549 KIAA1671 KICS2 KIF13A KIF13B KIF19 KIF1C KIF21B KIRREL1 KISS1 KIT KITLG KLB KLC1 KLC2 KLF11 KLF16 KLF6 KLHDC2 KLHL2 KLHL3 KLHL33 KLHL4 KLHL7 KNOP1 KPNA1 KPTN KREMEN2 KRR1 KSR2 KXD1 KYAT3 L3MBTL2 L3MBTL3 LAMA2 LAMA4 LAMB1 LAMP3 LAMP5 LAP3 LAPTM4B LAPTM5 LARP4 LASP1 LBH LBHD1 LBX2 LCA5L LCAT LCP2 LCTL LDLR LDLRAD2 LDLRAD4 LEPR LFNG LGALS2 LGI2 LGMN LHFPL2 LHFPL5 LHX4 LIG3 LIMD1 LIMK1 LIMK2 LIPG LMOD3 LMTK1 LMTK2 LONRF1 LOXL2 LOXL4 LPAR2 LPCAT2 LPCAT3 LPCAT4 LPIN1 LPIN2 LRATD2 LRG1 LRIG1 LRIG3 LRP2BP LRRC14 LRRC17 LRRC24 LRRC32 LRRC36 LRRC4 LRRC46 LRRC55 LRRC7 LRRC8E LRRN2 LRRTM2 LSM1 LSS LTB4R2 LTBP2 LTBR LUM LURAP1 LY6E LY6K LY96 LYL1 LYPD1 LYRM1 MACF1 MAD2L2 MADCAM1 MAFF MAFG MAFK MAGED1 MAGED2 MAK MALL MAML3 MAMLD1 MAN1A1 MAN1C1 MAN2C1 MAOA MAP1S MAP2 MAP3K1 MAP3K5 MAP3K6 MAP3K7CL MAP3K8 MAPK10 MAPK11 MAPK13 MAPKAP1 MAPKBP1 MAPRE2 MARCHF1 MARCHF3 MARCHF4 MARVELD3 MASP2 MAZ MBD2 MCC MCF2L2 MCHR1 MCM3AP MCRIP2 MCTP1 MCUB MDFIC MED1 MED11 MED13L MED25 MED31 MED4 MEDAG MEF2A MEF2D MEGF6 MEI4 MEIOC MELTF MEOX2 MEPCE MERTK MET METTL17 METTL18 MEX3B MEX3D MFAP2 MFAP3 MFSD12 MGAT2 MGAT4A MGST2 MICAL2 MICALL2 MIDN MIEN1 MKLN1 MKNK2 MLEC MLKL MMD MMP15 MMP16 MMP2 MMP24OS MMP25 MMP28 MNT MPC2 MPG MPND MPPE1 MPST MPZL2 MRC1 MRI1 MRM3 MRPL32 MRPL4 MRPL9 MRPS11 MRPS18A MRPS18C MRPS2 MRPS25 MRPS9 MRTFB MS4A2 MS4A6A MSC MSH3 MSL3 MSMP MSR1 MT-ND6 MTARC1 MTG1 MTMR10 MTMR3 MTMR7 MTRF1L MTRFR MTSS1 MTSS2 MVB12B MVD MVP MXRA8 MYADM MYEF2 MYEOV MYH10 MYH7B MYL12A MYL6B MYLK2 MYNN MYO10 MYO1D MYO1H MYO5C MYO9B MYOZ2 MYRF MYRIP MZT2B N4BP2L1 N4BP3 NAB2 NABP1 NAGA NAMPT NANS NAPA NAPRT NAV2 NCK2 NCKAP5 NCKAP5L NCOR2 NCR3LG1 NDRG1 NDUFA2 NDUFS2 NDUFS7 NEB NECAB1 NEDD4L NEDD9 NEMF NEURL2 NEXN NFATC2 NFATC3 NFATC4 NFIL3 NFKBIA NFKBIL1 NFKBIZ NHERF2 NHP2 NIBAN2 NID2 NLRC3 NLRC4 NLRC5 NME9 NMI NMT2 NNMT NOAZFP NOC3L NOD1 NOG NOL4L NOVA1 NOX1 NOXO1 NPC1 NPDC1 NPPA NPR3 NR1I3 NR2F2 NR4A1 NR4A3 NR5A2 NRBP2 NREP NRG4 NRIP2 NRK NRSN2 NT5C2 NT5DC1 NT5DC2 NT5E NTMT1 NTN4 NUBP1 NUDCD1 NUDT16 NUDT3 NUDT6 NUDT7 NUMA1 NUP214 NUP42 NUTM2G NYAP1 NYNRIN OAF OBI1 OGFOD2 OIP5 OIT3 OLFM1 OLFML2A OLFML2B OLFML3 OMG OPN3 OPRD1 ORMDL2 OS9 OSBPL10 OSBPL3 OSBPL6 OSGEPL1 OSMR OST4 P2RX7 P2RY6 P4HA3 P4HB PACC1 PAFAH1B1 PAIP2 PAQR4 PARP12 PARP9 PAXIP1 PCBP1 PCDH17 PCDH19 PCDH7 PCGF2 PCGF3 PCSK6 PCSK7 PCTP PDE1C PDE3A PDE4D PDE6C PDE8B PDGFB PDGFC PDGFD PDGFRA PDIA6 PDK2 PDK3 PDLIM1 PDLIM3 PDLIM7 PDPK1 PDPR PDZD8 PEA15 PEMT PER3 PEX10 PEX5L PFDN1 PFKP PGCKA1 PGF PGLYRP1 PGM2 PGM2L1 PGM3 PGRMC1 PHB1 PHKA2 PHLDB1 PHLDB2 PHLPP1 PHOSPHO1 PIANP PIAS3 PIEZO1 PIEZO2 PIGF PIGK PIGW PIK3C2A PIK3C2B PIK3CG PIK3R1 PINK1 PIP4K2A PIP5K1C PITPNC1 PKD1 PKIG PKN1 PKNOX2 PKP4 PLA2G3 PLA2G4C PLAAT4 PLAT PLAU PLCE1 PLCG1 PLCL1 PLCXD2 PLEKHA4 PLEKHF1 PLEKHG5 PLEKHG6 PLEKHJ1 PLEKHM2 PLEKHN1 PLEKHO2 PLIN4 PLK2 PLK3 PLPP1 PLPP3 PLSCR1 PLTP PLXNA2 PLXNA3 PLXNA4 PLXNC1 PMCH PMEPA1 PMFBP1 PMM2 PMP22 PNMA2 PNPLA8 PODXL POFUT2 POLG POLR1G POLR1H POLR2I POMP POU2F2 PP2D1 PPA2 PPARG PPFIA1 PPFIA4 PPFIBP1 PPFIBP2 PPIB PPIL3 PPM1E PPM1F PPM1H PPM1L PPP1R13L PPP1R16A PPP1R35 PPP1R3B PPP2R2B PPP2R3C PPP2R5A PPP2R5D PPP2R5E PPP3CA PPP3R1 PRDM1 PRDX1 PRELID1 PREPL PREX2 PRG4 PRICKLE1 PRIMPOL PRKAR1B PRKCQ PRKRA PRMT5 PRND PRNP PROCR PROS1 PROX1 PROX2 PROZ PRPF31 PRPF40B PRR29 PRR5 PRRC1 PRUNE2 PRXL2A PSEN2 PSMB8 PSMB9 PSMC1 PSMC3IP PSMD7 PSORS1C1 PTCH2 PTGIS PTGR1 PTGR2 PTHLH PTK2 PTOV1 PTP4A3 PTPN13 PTPN21 PTPRB PTPRF PTPRR PTPRU PTRH1 PTRHD1 PUS10 PUS7 PUSL1 PVRIG PWWP3A PXDC1 PXK PXN PYCR1 PYGL QRFP R3HDM4 RAB13 RAB1B RAB20 RAB21 RAB23 RAB27A RAB3C RAB3D RAB3IL1 RAB40B RAB41 RAB5C RAB6A RAB8A RABEP1 RAET1E RALB RALGAPA2 RAMAC RANBP17 RANBP6 RANBP9 RANGRF RAPGEF1 RAPGEF2 RAPGEF6 RAPH1 RARA RASA1 RASA2 RASD1 RASL11A RASSF2 RBBP4 RBFOX3 RBIS RBM12B RBM15B RBM5 RBM8A RBMS2 RCAN2 RCC2 RCN1 RDH14 RECQL REL RELL1 REP15 REPS1 REXO2 REXO5 RFFL RFX8 RFXANK RGCC RGL1 RGMB RGP1 RGS12 RGS14 RGS17 RGS2 RGS3 RGS9 RHBDF1 RHD RHOB RHOBTB1 RHOBTB2 RHOBTB3 RHOF RHOJ RHOU RILPL1 RIMS1 RIN1 RIPK3 RIPOR2 RMC1 RMP64 RNASE1 RND1 RND3 RNF103 RNF122 RNF130 RNF138 RNF144B RNF149 RNF166 RNF169 RNF185 RNF217 RNF220 RNF224 RNF26 RNF32 RNF40 RNPEP ROBO1 ROBO4 ROM1 ROPN1L ROR1 RPAIN RPGR RPGRIP1 RPL23A RPL30 RPS23 RPS3A RRAS RSKR RTL1 RTN1 RUBCN RUSC2 RUSF1 RXYLT1 RYR3 S100A1 S100A3 S1PR3 SAMD3 SAMD4A SARM1 SARNP SAXO1 SBF1 SBF2 SBK3 SBNO2 SBSPON SCD SCMH1 SCN9A SCO2 SCRN1 SDC2 SDC4 SDHAF4 SDR39U1 SDR42E1 SDSL SEC24C SEC31A SECTM1 SELE SELL SELP SEMA4B SEMA4F SEMA6B SEMA6D SEMA7A SERF2 SERHL2 SERPINB1 SERPINB4 SERPINE1 SERPINF1 SERPING1 SERTAD1 SERTAD4 SETBP1 SETD5 SETDB1 SFT2D3 SFTPD SFXN5 SGPP2 SH2B3 SH2D3A SH3BGRL3 SH3BP4 SH3BP5 SH3GL1 SH3PXD2B SH3TC2 SHC4 SHFL SHISA3 SHPRH SHROOM3 SIAE SIAH1 SIGIRR SIM2 SIPA1L3 SIRAL2 SIRPB2 SIX5 SKIL SLC10A6 SLC12A2 SLC12A4 SLC13A4 SLC16A14 SLC16A5 SLC16A7 SLC16A8 SLC16A9 SLC17A5 SLC17A9 SLC1A1 SLC1A5 SLC20A1 SLC20A2 SLC22A23 SLC23A1 SLC25A12 SLC25A18 SLC25A29 SLC25A32 SLC25A37 SLC26A1 SLC26A4 SLC26A6 SLC2A3 SLC2A6 SLC2A9 SLC30A3 SLC31A2 SLC34A3 SLC35E1 SLC35F2 SLC37A3 SLC39A1 SLC39A13 SLC45A3 SLC46A1 SLC46A3 SLC4A2 SLC51A SLC5A10 SLC6A17 SLC6A6 SLC6A9 SLC7A6 SLC7A6OS SLC9A3 SLC9A9 SLC9B2 SLCO4A1 SLF2 SLFN5 SLIT3 SMAD6 SMAD7 SMAD9 SMAP1 SMCO3 SMG6 SMIM5 SMOC1 SMOX SMPD3 SMURF1 SMURF2 SMYD2 SNAI3 SNAP23 SNAP29 SNCA SNF8 SNTB1 SNX10 SNX22 SOCS3 SORBS1 SORBS2 SORT1 SOX15 SOX17 SOX18 SP110 SP6 SPA17 SPATA31H1 SPDYA SPDYE1 SPDYE12 SPDYE2 SPDYE3 SPDYE5 SPDYE6 SPEN SPHK2 SPINT2 SPIRE1 SPMIP3 SPNS3 SPOCD1 SPON1 SPP1 SPRED3 SPRN SPRY1 SPRY2 SPRY4 SPSB1 SPSB3 SPTA1 SPTAN1 SPTBN1 SPTBN5 SPTSSA SQLE SQSTM1 SRCAP SREBF2 SRGAP1 SRPK1 SRPK3 SRPX SRR SRRD SRSF2 SRSF4 SRSF9 SSBP2 SSC5D SSH2 SSR2 SSTR2 SSUH2 ST6GALNAC3 ST8SIA4 STAG1 STAG3 STARD13 STARD4 STARD5 STARD9 STAT3 STAT5A STAT5B STC1 STEAP1 STEAP2 STK24 STK26 STK3 STMN3 STOM STRIP2 STUB1 STX1A SULT1E1 SUN2 SUPT4H1 SUSD6 SVBP SYN3 SYNC SYNE1 SYNM SYT1 SYT17 SYT2 SZRD1 TAC4 TACC2 TAF10 TAF6 TAF7L TAMALIN TANC1 TANGO2 TANK TARBP1 TATDN3 TAX1BP3 TBC1D10C TBC1D14 TBC1D15 TBC1D2 TBC1D20 TBC1D22B TBC1D9 TBX1 TBXAS1 TCEAL7 TCIM TCN1 TEAD4 TEK TEKTIP1 TENM3 TENT5B TENT5C TEPSIN TESC TEX10 TEX52 TFAP4 TFEB TFIP11 TGFB2 TGFB3 TGFBR2 TGFBR3 TGM2 THBD THBS1 THEM4 THEM5 THNSL1 THSD4 THSD7A TIAM2 TIGD7 TIMP1 TIMP2 TIRAP TLE1 TLE2 TLE3 TLE5 TLL1 TLR4 TLR5 TM4SF1 TM6SF1 TMA7 TMC1 TMC7 TMCC1 TMED1 TMED6 TMEM100 TMEM106A TMEM115 TMEM120B TMEM168 TMEM171 TMEM179B TMEM184B TMEM200A TMEM205 TMEM217 TMEM233 TMEM235 TMEM259 TMEM266 TMEM267 TMEM273 TMEM37 TMEM39B TMEM44 TMEM50B TMEM70 TMEM71 TMEM82 TMEM98 TMPRSS6 TMPRSS9 TNFAIP3 TNFRSF12A TNFRSF1A TNFRSF21 TNFRSF25 TNFSF10 TNFSF15 TNFSF18 TNIP3 TNR TOMM34 TOMM40L TOP1MT TOP3B TOX TP53BP1 TP53I11 TP53TG5 TPGS1 TPK1 TPM1 TPPP TPT1 TRAF3IP2 TRAF4 TRAF7 TRAK1 TRAM2 TRAPPC6B TRIB2 TRIM14 TRIM16 TRIM25 TRIM5 TRIM52 TRIM54 TRIO TRMT1L TRRAP TSACC TSC22D2 TSC22D4 TSEN2 TSPAN13 TSPAN14 TSPAN15 TSPAN7 TSPEAR TSPYL4 TSR3 TSTD2 TTBK2 TTC3 TTC39A TTC39C TTI2 TTN TTYH3 TUBA1B TUBA1C TUBA3D TUBB TUBB1 TUBB2B TUBGCP4 TUG1 TULP4 TUT1 TVP23A TXNDC5 TXNIP TXNRD2 TYMS UACA UBALD2 UBB UBE2D1 UBE2D3 UBE2D4 UBE2E1 UBE2I UBE2L6 UBE4A UBLCP1 UBR4 UFD1 UGCG UHRF2 UNC13B UNC5B UNKL UPB1 UPP1 UQCC3 UQCR10 URB1 UROD USP22 USP3 USP31 USP32 USP34 USP37 USP47 USP50 USP54 USP6 USP8 UVRAG UXT VAMP4 VAMP5 VASH1 VAV3 VCF1 VCL VGLL4 VHL VIM VLDLR VMA12 VPS37B VRK2 VTI1B VWA5A WASF3 WDFY2 WDR24 WDR35 WDR6 WDR73 WDR83 WDR86 WDR88 WFS1 WIPI1 WNT9A WSB2 WWC2 XAF1 XPA XPC XRCC3 XRN2 YBX3 YEATS2 YIPF2 YIPF5 YPEL1 YTHDC2 ZBED3 ZBTB32 ZBTB40 ZC3H10 ZC3H12B ZC3H7B ZFAND4 ZFP36 ZFPL1 ZFYVE21 ZMAT5 ZMIZ2 ZNF155 ZNF205 ZNF219 ZNF22 ZNF224 ZNF276 ZNF30 ZNF32 ZNF337 ZNF343 ZNF358 ZNF365 ZNF384 ZNF385D ZNF428 ZNF446 ZNF48 ZNF483 ZNF503 ZNF513 ZNF517 ZNF57 ZNF587 ZNF593 ZNF598 ZNF618 ZNF641 ZNF652 ZNF668 ZNF70 ZNF704 ZNF710 ZNF770 ZNF785 ZNF789 ZNF814 ZNF821 ZNF827 ZNF839 ZNF860 ZNF878 ZRANB1 ZSCAN16 ZSCAN18 ZSCAN2 ZSCAN21 ZSWIM4 ZSWIM8 ZYX
Column: iovs-65-1-22_s003.xlsx-Sheet1-HGNC
Caption: DEGs, including their log2 fold changes and adjusted P values can be found in **Supplementary File S1**  Supplement 3

Genes (2238): AACS AAK1 AAMDC ABCA1 ABCC1 ABCC3 ABHD14A ABHD17C ABHD2 ABHD4 ABHD5 ABLIM3 ABRAXAS1 ACAA1 ACAA2 ACACA ACAD11 ACADM ACAP3 ACAT2 ACBD7 ACER2 ACKR1 ACKR3 ACLY ACO2 ACP5 ACRV1 ACSBG1 ACSM4 ACTN1 ACTN4 ACTR3B ACVR1B ADAM12 ADAM17 ADAM23 ADAMTS1 ADAMTS18 ADAMTS3 ADAMTS4 ADAMTS6 ADAMTS9 ADAMTSL2 ADAMTSL4 ADAP2 ADARB1 ADCY3 ADCY6 ADCY7 ADD2 ADD3 ADGRG1 ADGRG2 ADGRL2 ADIRF ADM5 ADORA2B ADRA1D ADRB2 ADRM1 AFAP1 AFAP1L2 AFG3L2 AFMID AGFG2 AGPAT1 AGTRAP AHNAK2 AHR AIMP2 AJUBA AK4 AK5 AKAP12 AKAP8L AKT1 AKT3 ALDH1A3 ALG1 ALG12 ALOX12 ALPK1 ALPK3 AMDHD2 AMH AMMECR1 AMN1 AMOTL1 AMOTL2 AMPD2 ANAPC15 ANGPTL2 ANGPTL8 ANK3 ANKEF1 ANKFY1 ANKRD1 ANKRD11 ANKRD29 ANKRD37 ANKRD40 ANKRD55 ANKS1B ANO2 ANO6 ANO9 ANXA2R ANXA3 ANXA6 ANXA9 AOPEP AP2S1 AP3M2 AP4M1 APBB2 APC2 APCDD1 APEH APLN APLNR APOL1 APOL2 APOL6 APPL2 AQP11 AQP3 AR ARAP1 AREL1 ARF3 ARG2 ARHGAP10 ARHGAP18 ARHGAP23 ARHGAP24 ARHGAP29 ARHGAP30 ARHGAP5 ARHGDIA ARHGEF16 ARHGEF25 ARHGEF28 ARHGEF40 ARID5B ARIH2 ARL13A ARL2BP ARMC5 ARMCX2 ARMCX3 ARMCX4 ARPC1B ARPC5L ARR3 ARRDC3 ARRDC4 ARSG ARSL ARVCF ASAP1 ASAP2 ASB14 ASB16 ASB9 ASPDH ATF3 ATF6 ATF7 ATG101 ATG4D ATG9B ATOSB ATP11C ATP13A2 ATP1A1 ATP2A3 ATP2B1 ATP2C2 ATP5ME ATP6V1C2 ATP8B2 AVPR2 AXL AZI2 B3GALNT1 B3GAT2 B3GAT3 B3GNT5 B3GNT7 B3GNT8 B4GALNT4 BAALC BACC1 BACE1 BACH2 BAD BANK1 BATF3 BBC3 BCAP31 BCDIN3D BCL2 BCL2L1 BCL2L11 BCL3 BCL6 BCL6B BCL7C BCL9L BDKRB2 BDNF BECN1 BET1L BIN3 BLOC1S6 BLTP2 BMAL2 BMERB1 BMP2K BMP8A BMPER BMPR1A BMPR2 BMX BNIP2 BOK BORCS6 BPGM BPHL BRD3 BRF2 BRICD5 BSCL2 BTBD19 BUD31 BZW2 C11orf71 C11orf91 C12orf57 C12orf60 C15orf61 C15orf62 C17orf107 C19orf33 C1QTNF1 C1QTNF6 C1R C1S C1orf198 C1orf21 C1orf74 C20orf144 C20orf204 C20orf96 C22orf23 C2CD4A C2CD4B C6orf132 C8orf33 C8orf88 CA14 CABLES1 CABYR CACHD1 CACNA2D1 CACNA2D2 CACNB2 CACNG6 CACTIN CALB1 CALCRL CALD1 CALHM4 CALHM5 CAMK1 CAMK2D CAMSAP1 CAMTA2 CAND2 CAP1 CAP2 CAPRIN2 CARD11 CARD14 CARM1 CARMIL1 CASK CASP1 CASP9 CASQ1 CASZ1 CATSPERH CAV1 CAV2 CAVIN2 CAVIN3 CBLIF CBLL1 CBLN3 CBR3 CBX4 CBY1 CCAR2 CCDC107 CCDC190 CCDC200 CCDC32 CCDC39 CCDC51 CCDC6 CCDC68 CCDC71L CCDC78 CCDC80 CCDC85A CCL16 CCL2 CCL23 CCN1 CCND1 CCNE2 CCNK CCNYL1 CCZ1 CD151 CD160 CD27 CD274 CD302 CD34 CD37 CD47 CD59 CD83 CDC25B CDC42BPA CDC42BPB CDC42EP3 CDC42EP4 CDC7 CDCA7L CDH12 CDH13 CDH2 CDH24 CDH5 CDHR2 CDK2AP2 CDK4 CDKL1 CDR2 CDYL2 CEACAM1 CEBPB CEBPD CELF2 CELSR1 CEMIP CEMIP2 CENPO CEP170 CEP295 CEPT1 CERS2 CERS6 CETP CFAP119 CFAP126 CFAP157 CFAP251 CFAP410 CFAP57 CFAP92 CFI CGNL1 CH25H CHAD CHCHD4 CHCHD7 CHERP CHKA CHMP1B CHMP6 CHRNA1 CHRNA3 CHRNA5 CHRNE CHST1 CHST2 CHST7 CHSY1 CHSY3 CIBAR1 CIDEB CIITA CISD2 CITED2 CKLF CLCC1 CLCN4 CLCN6 CLCN7 CLDN10 CLDN14 CLDN18 CLDN5 CLEC10A CLEC2B CLEC9A CLIC2 CLIP2 CLMB CLMN CLN5 CMIP CMTR2 CNBD2 CNN3 CNOT1 CNOT12 CNTD1 CNTNAP3 CNTNAP3B COCH COG2 COG5 COG8 COL11A1 COL12A1 COL18A1 COL1A2 COL4A2 COL5A1 COL8A1 COLGALT1 COMT COQ6 COQ8A COQ8B CORIN CORO2B CORO6 COX15 COX20 CPA3 CPAMD8 CPE CPLANE1 CPLX1 CPM CPNE3 CPNE5 CPNE8 CPPED1 CPT1C CPT2 CRACDL CREB3L2 CREB5 CREG2 CRELD2 CRIM1 CRMP1 CRYBG3 CSF2RB CSF3 CSNK2A2 CSPG4 CTBP1 CTBP2 CTBS CTHRC1 CTNNBIP1 CTSL CUBN CUEDC1 CX3CL1 CXCL11 CXCL16 CXCL2 CXCL3 CXCL5 CXCR4 CXCR6 CYB561A3 CYB5D1 CYBA CYBC1 CYP26B1 CYP3A5 CYP4X1 CYP51A1 CYTH1 CYYR1 DAAM2 DACH1 DAG1 DCAF12L1 DCBLD1 DCBLD2 DCDC2B DCHS1 DCLK1 DCN DCST1 DCUN1D3 DDAH2 DDIT3 DDIT4 DDR2 DENND11 DENND2B DENND5A DENND5B DERL1 DERL3 DEXI DGCR8 DGKD DHCR7 DHH DHODH DHRS13 DHRS3 DIMT1 DIO1 DIPK1B DIPK2A DIPK2B DIXDC1 DKK2 DKK3 DLC1 DLG5 DLGAP4 DLK2 DMD DMPK DNAH17 DNAJC11 DNAJC12 DNAJC14 DNAJC30 DNAJC6 DNAJC9 DNASE1 DNASE1L1 DND1 DNMBP DNPEP DOK5 DOT1L DPY19L1 DRC11 DRC2 DRC3 DRC4 DRG2 DRP2 DTD2 DTX3L DUOX1 DUSP18 DUSP22 DUSP23 DUSP5 DXO DYNC1H1 DYNC1LI2 DYNLT5 DYRK4 EAF1 EBF3 EBPL ECI2 ECM1 EDC3 EDEM1 EEF1D EEIG2 EFCAB10 EFCAB13 EFNB1 EFNB2 EFR3B EGLN3 EGR1 EHBP1L1 EHD1 EHD4 EIF2AK3 EIF2B2 EIF3I EIF4B EIF5A ELAPOR2 ELFN1 ELL ELL2 ELMO3 ELN ELOVL4 EMC10 EMC4 EMC6 EMILIN2 EMP3 ENC1 ENDOG EPB41L4A EPC1 EPHA2 EPHB1 EPN2 EPS8 EPSTI1 ERCC1 ERCC6 ERICH6B ERVK3-1 ESM1 ESR2 ETNK2 ETS2 ETV1 ETV5 EVA1A EVA1B EVI5 EXO5 EXOC7 EXOSC10 EXT1 F2R F2RL2 F2RL3 FADD FADS1 FADS2 FADS3 FAM107A FAM110D FAM114A1 FAM114A2 FAM124A FAM151A FAM167B FAM171A1 FAM171B FAM184B FAM186A FAM219B FAM229A FAM241A FAM53C FAP FARP1 FAS FASN FAT1 FAT2 FAT4 FBH1 FBLN2 FBXL18 FBXO11 FBXO48 FCGR2A FCN3 FDFT1 FDPS FEM1A FEM1C FES FGD1 FGD4 FGF16 FGFR1 FGFR3 FGFRL1 FHL1 FHOD1 FIGNL2 FILIP1 FILIP1L FIP1L1 FKBP3 FKBP5 FLG FLNA FLNB FLNC FLOT1 FLOT2 FLRT1 FLRT3 FMNL2 FMNL3 FMO1 FNDC3B FNDC4 FNIP2 FOLH1 FOS FOSL2 FOXC2 FOXK2 FOXL1 FOXM1 FOXN3 FOXO1 FOXP1 FOXS1 FRAS1 FREM3 FRMD4A FRMD5 FRMD6 FRMD8 FSCN1 FTH1 FUCA2 FUT2 FXYD6 FYRD1 FZD4 FZD6 GAB1 GABARAP GADD45B GALNT10 GALNT7 GAPDH GAS2 GAS6 GASK1B GATC GBA2 GBE1 GBP2 GCA GCHFR GCKR GCN1 GCNT7 GDAP1 GDE1 GDF6 GDF7 GDPD3 GEMIN7 GET4 GFER GIMAP2 GIMAP4 GIMAP6 GIMAP7 GIMAP8 GINS4 GIT2 GJA1 GLCE GLIPR1 GLIS2 GLIS3 GLRB GLRX2 GLS GLTPD2 GMDS GMFG GMPPB GNA11 GNA12 GNA14 GNAL GNB3 GNG5 GNPDA2 GNPNAT1 GOLGA2 GOLGA3 GOLGA7 GOLGA8A GOLM1 GOLM2 GP1BA GPAT3 GPAT4 GPD1L GPI GPM6B GPR146 GPR155 GPR161 GPR17 GPR176 GPR3 GPR68 GPRASP2 GPRC5B GPRC5D GPRIN3 GPS2 GPSM1 GPT GPX2 GPX4 GPX8 GRAMD1A GRAP GRAPL GREB1L GRIK1 GRIK4 GRIN3A GRM5 GRTP1 GSDMC GSDMD GSTM4 GTF2I GTF3C2 GYPC H1-10 H2AC15 H4C9 HABP4 HACD1 HBEGF HDAC1 HDAC9 HDDC3 HDHD2 HDHD5 HDLBP HECTD3 HEG1 HELB HERC6 HERPUD1 HEXA HEXIM2 HGF HGS HHEX HHIP HIC1 HIGD1B HIGD2A HIP1R HIPK3 HK2 HLA-A HLTF HLX HMCN1 HMG20A HMGCR HMGCS1 HMOX1 HNRNPUL1 HOMER1 HOMER3 HOXA10 HOXA4 HOXA7 HOXB4 HOXB6 HOXD1 HOXD8 HRNR HS2ST1 HSD17B1 HSD17B11 HSD17B12 HSD17B2 HSD3B7 HSDL2 HSP90B1 HSPB1 HSPB6 HTR2B HTRA2 HVCN1 HYCC1 HYI HYPK ICAM2 ICAM3 ICAM4 ICAM5 ID1 IDH3A IDI1 IDO1 IDS IER2 IER3 IER5L IFI16 IFI35 IFIH1 IFIT5 IFITM1 IFITM2 IFITM3 IFNAR2 IFNGR1 IFT122 IFT20 IFT43 IFT57 IGF1 IGF2BP2 IGF2BP3 IGFBP1 IGFBP3 IL15 IL15RA IL17RA IL17RB IL17RE IL18BP IL18R1 IL1R1 IL1R2 IL23A IL31RA IL32 IL33 IL36R IL6 IL6R IL6ST IL7 ILK IMP3 IMPG1 INCA1 INHA INHBA INKA1 INPP4B INPP5A INSIG1 INSYN2A INTS10 INTS12 IPO9 IPPK IQCK IRAG1 IRAK1 IRAK2 IRF2BPL ITGA11 ITGA2 ITGA4 ITGA6 ITGB3 ITGB5 ITGBL1 ITIH2 ITM2B ITPKB ITPKC ITPR1 ITPRIPL2 JADE1 JADE2 JAG2 JAK1 JAK3 JAM3 JAZF1 JCAD JMJD4 JMJD8 JUNB JUND KANK1 KANK2 KANK3 KAT5 KAZALD1 KAZN KBTBD2 KCNIP3 KCNJ16 KCNMB4 KCNT1 KCTD10 KCTD12 KCTD21 KCTD3 KCTD7 KDM2B KDM4A KDSR KHNYN KIAA0040 KIAA1549 KIAA1671 KICS2 KIF13A KIF13B KIF19 KIF1C KIF21B KIRREL1 KISS1 KIT KITLG KLB KLC1 KLC2 KLF11 KLF16 KLF6 KLHDC2 KLHL2 KLHL3 KLHL33 KLHL4 KLHL7 KNOP1 KPNA1 KPTN KREMEN2 KRR1 KSR2 KXD1 KYAT3 L3MBTL2 L3MBTL3 LAMA2 LAMA4 LAMB1 LAMP3 LAMP5 LAP3 LAPTM4B LAPTM5 LARP4 LASP1 LBH LBHD1 LBX2 LCA5L LCAT LCP2 LCTL LDLR LDLRAD2 LDLRAD4 LEPR LFNG LGALS2 LGI2 LGMN LHFPL2 LHFPL5 LHX4 LIG3 LIMD1 LIMK1 LIMK2 LIPG LMOD3 LMTK1 LMTK2 LOC124902694 LOC124904542 LONRF1 LOXL2 LOXL4 LPAR2 LPCAT2 LPCAT3 LPCAT4 LPIN1 LPIN2 LRATD2 LRG1 LRIG1 LRIG3 LRP2BP LRRC14 LRRC17 LRRC24 LRRC32 LRRC36 LRRC4 LRRC46 LRRC55 LRRC7 LRRC8E LRRN2 LRRTM2 LSM1 LSS LTB4R2 LTBP2 LTBR LUM LURAP1 LY6E LY6K LY96 LYL1 LYPD1 LYRM1 MACF1 MAD2L2 MADCAM1 MAFF MAFG MAFK MAGED1 MAGED2 MAK MALL MAML3 MAMLD1 MAN1A1 MAN1C1 MAN2C1 MAOA MAP1S MAP2 MAP3K1 MAP3K5 MAP3K6 MAP3K7CL MAP3K8 MAPK10 MAPK11 MAPK13 MAPKAP1 MAPKBP1 MAPRE2 MARCHF1 MARCHF3 MARCHF4 MARVELD3 MASP2 MAZ MBD2 MCC MCF2L2 MCHR1 MCM3AP MCRIP2 MCTP1 MCUB MDFIC MED1 MED11 MED13L MED25 MED31 MED4 MEDAG MEF2A MEF2D MEGF6 MEI4 MEIOC MELTF MEOX2 MEPCE MERTK MET METTL17 METTL18 MEX3B MEX3D MFAP2 MFAP3 MFSD12 MGAT2 MGAT4A MGST2 MICAL2 MICALL2 MIDN MIEN1 MKLN1 MKNK2 MLEC MLKL MMD MMP15 MMP16 MMP2 MMP24OS MMP25 MMP28 MNT MPC2 MPG MPND MPPE1 MPST MPZL2 MRC1 MRI1 MRM3 MRPL32 MRPL4 MRPL9 MRPS11 MRPS18A MRPS18C MRPS2 MRPS25 MRPS9 MRTFB MS4A2 MS4A6A MSC MSH3 MSL3 MSMP MSR1 MTARC1 MTG1 MTMR10 MTMR3 MTMR7 MTRF1L MTRFR MTSS1 MTSS2 MVB12B MVD MVP MXRA8 MYADM MYEF2 MYEOV MYH10 MYH7B MYL12A MYL6B MYLK2 MYNN MYO10 MYO1D MYO1H MYO5C MYO9B MYOZ2 MYRF MYRIP MZT2B N4BP2L1 N4BP3 NAB2 NABP1 NAGA NAMPT NANS NAPA NAPRT NAV2 NCK2 NCKAP5 NCKAP5L NCOR2 NCR3LG1 NDRG1 NDUFA2 NDUFS2 NDUFS7 NEB NECAB1 NEDD4L NEDD9 NEMF NEURL2 NEXN NFATC2 NFATC3 NFATC4 NFIL3 NFKBIA NFKBIL1 NFKBIZ NHERF2 NHP2 NIBAN2 NID2 NLRC3 NLRC4 NLRC5 NME9 NMI NMT2 NNMT NOAZFP NOC3L NOD1 NOG NOL4L NOVA1 NOX1 NOXO1 NPC1 NPDC1 NPPA NPR3 NR1I3 NR2F2 NR4A1 NR4A3 NR5A2 NRBP2 NREP NRG4 NRIP2 NRK NRSN2 NT5C2 NT5DC1 NT5DC2 NT5E NTMT1 NTN4 NUBP1 NUDCD1 NUDT16 NUDT3 NUDT6 NUDT7 NUMA1 NUP214 NUP42 NUTM2G NYAP1 NYNRIN OAF OBI1 OGFOD2 OIP5 OIT3 OLFM1 OLFML2A OLFML2B OLFML3 OMG OPN3 OPRD1 ORMDL2 OS9 OSBPL10 OSBPL3 OSBPL6 OSGEPL1 OSMR OST4 P2RX7 P2RY6 P4HA3 P4HB PACC1 PAFAH1B1 PAIP2 PAQR4 PARP12 PARP9 PAXIP1 PCBP1 PCDH17 PCDH19 PCDH7 PCGF2 PCGF3 PCSK6 PCSK7 PCTP PDE1C PDE3A PDE4D PDE6C PDE8B PDGFB PDGFC PDGFD PDGFRA PDIA6 PDK2 PDK3 PDLIM1 PDLIM3 PDLIM7 PDPK1 PDPR PDZD8 PEA15 PEMT PER3 PEX10 PEX5L PFDN1 PFKP PGCKA1 PGF PGLYRP1 PGM2 PGM2L1 PGM3 PGRMC1 PHB1 PHKA2 PHLDB1 PHLDB2 PHLPP1 PHOSPHO1 PIANP PIAS3 PIEZO1 PIEZO2 PIGF PIGK PIGW PIK3C2A PIK3C2B PIK3CG PIK3R1 PINK1 PIP4K2A PIP5K1C PITPNC1 PKD1 PKIG PKN1 PKNOX2 PKP4 PLA2G3 PLA2G4C PLAAT4 PLAT PLAU PLCE1 PLCG1 PLCL1 PLCXD2 PLEKHA4 PLEKHF1 PLEKHG5 PLEKHG6 PLEKHJ1 PLEKHM2 PLEKHN1 PLEKHO2 PLIN4 PLK2 PLK3 PLPP1 PLPP3 PLSCR1 PLTP PLXNA2 PLXNA3 PLXNA4 PLXNC1 PMCH PMEPA1 PMFBP1 PMM2 PMP22 PNMA2 PNPLA8 PODXL POFUT2 POLG POLR1G POLR1H POLR2I POMP POU2F2 PP2D1 PPA2 PPARG PPFIA1 PPFIA4 PPFIBP1 PPFIBP2 PPIB PPIL3 PPM1E PPM1F PPM1H PPM1L PPP1R13L PPP1R16A PPP1R35 PPP1R3B PPP2R2B PPP2R3C PPP2R5A PPP2R5D PPP2R5E PPP3CA PPP3R1 PRDM1 PRDX1 PRELID1 PREPL PREX2 PRG4 PRICKLE1 PRIMPOL PRKAR1B PRKCQ PRKRA PRMT5 PRND PRNP PROCR PROS1 PROX1 PROX2 PROZ PRPF31 PRPF40B PRR29 PRR5 PRRC1 PRUNE2 PRXL2A PSEN2 PSMB8 PSMB9 PSMC1 PSMC3IP PSMD7 PSORS1C1 PTCH2 PTGIS PTGR1 PTGR2 PTHLH PTK2 PTOV1 PTP4A3 PTPN13 PTPN21 PTPRB PTPRF PTPRR PTPRU PTRH1 PTRHD1 PUS10 PUS7 PUSL1 PVRIG PWWP3A PXDC1 PXK PXN PYCR1 PYGL QRFP R3HDM4 RAB13 RAB1B RAB20 RAB21 RAB23 RAB27A RAB3C RAB3D RAB3IL1 RAB40B RAB41 RAB5C RAB6A RAB8A RABEP1 RAET1E RALB RALGAPA2 RAMAC RANBP17 RANBP6 RANBP9 RANGRF RAPGEF1 RAPGEF2 RAPGEF6 RAPH1 RARA RASA1 RASA2 RASD1 RASL11A RASSF2 RBBP4 RBFOX3 RBIS RBM12B RBM15B RBM5 RBM8A RBMS2 RCAN2 RCC2 RCN1 RDH14 RECQL REL RELL1 REP15 REPS1 REXO2 REXO5 RFFL RFX8 RFXANK RGCC RGL1 RGMB RGP1 RGS12 RGS14 RGS17 RGS2 RGS3 RGS9 RHBDF1 RHD RHOB RHOBTB1 RHOBTB2 RHOBTB3 RHOF RHOJ RHOU RILPL1 RIMS1 RIN1 RIPK3 RIPOR2 RMC1 RMP64 RNASE1 RND1 RND3 RNF103 RNF122 RNF130 RNF138 RNF144B RNF149 RNF166 RNF169 RNF185 RNF217 RNF220 RNF224 RNF26 RNF32 RNF40 RNPEP ROBO1 ROBO4 ROM1 ROPN1L ROR1 RPAIN RPGR RPGRIP1 RPL23A RPL30 RPS23 RPS3A RRAS RSKR RTL1 RTN1 RUBCN RUSC2 RUSF1 RXYLT1 RYR3 S100A1 S100A3 S1PR3 SAMD3 SAMD4A SARM1 SARNP SAXO1 SBF1 SBF2 SBK3 SBNO2 SBSPON SCD SCMH1 SCN9A SCO2 SCRN1 SDC2 SDC4 SDHAF4 SDR39U1 SDR42E1 SDSL SEC24C SEC31A SECTM1 SELE SELL SELP SEMA4B SEMA4F SEMA6B SEMA6D SEMA7A SERF2 SERHL2 SERPINB1 SERPINB4 SERPINE1 SERPINF1 SERPING1 SERTAD1 SERTAD4 SETBP1 SETD5 SETDB1 SFT2D3 SFTPD SFXN5 SGPP2 SH2B3 SH2D3A SH3BGRL3 SH3BP4 SH3BP5 SH3GL1 SH3PXD2B SH3TC2 SHC4 SHFL SHISA3 SHPRH SHROOM3 SIAE SIAH1 SIGIRR SIM2 SIPA1L3 SIRAL2 SIRPB2 SIX5 SKIL SLC10A6 SLC12A2 SLC12A4 SLC13A4 SLC16A14 SLC16A5 SLC16A7 SLC16A8 SLC16A9 SLC17A5 SLC17A9 SLC1A1 SLC1A5 SLC20A1 SLC20A2 SLC22A23 SLC23A1 SLC25A12 SLC25A18 SLC25A29 SLC25A32 SLC25A37 SLC26A1 SLC26A4 SLC26A6 SLC2A3 SLC2A6 SLC2A9 SLC30A3 SLC31A2 SLC34A3 SLC35E1 SLC35F2 SLC37A3 SLC39A1 SLC39A13 SLC45A3 SLC46A1 SLC46A3 SLC4A2 SLC51A SLC5A10 SLC6A17 SLC6A6 SLC6A9 SLC7A6 SLC7A6OS SLC9A3 SLC9A9 SLC9B2 SLCO4A1 SLF2 SLFN5 SLIT3 SMAD6 SMAD7 SMAD9 SMAP1 SMCO3 SMG6 SMIM5 SMOC1 SMOX SMPD3 SMURF1 SMURF2 SMYD2 SNAI3 SNAP23 SNAP29 SNCA SNF8 SNTB1 SNX10 SNX22 SOCS3 SORBS1 SORBS2 SORT1 SOX15 SOX17 SOX18 SP110 SP6 SPA17 SPATA31H1 SPDYA SPDYE1 SPDYE12 SPDYE2 SPDYE3 SPDYE5 SPDYE6 SPEN SPHK2 SPINT2 SPIRE1 SPMIP3 SPNS3 SPOCD1 SPON1 SPP1 SPRED3 SPRN SPRY1 SPRY2 SPRY4 SPSB1 SPSB3 SPTA1 SPTAN1 SPTBN1 SPTBN5 SPTSSA SQLE SQSTM1 SRCAP SREBF2 SRGAP1 SRPK1 SRPK3 SRPX SRR SRRD SRSF2 SRSF4 SRSF9 SSBP2 SSC5D SSH2 SSR2 SSTR2 SSUH2 ST6GALNAC3 ST8SIA4 STAG1 STAG3 STARD13 STARD4 STARD5 STARD9 STAT3 STAT5A STAT5B STC1 STEAP1 STEAP2 STK24 STK26 STK3 STMN3 STOM STRIP2 STUB1 STX1A SULT1E1 SUN2 SUPT4H1 SUSD6 SVBP SYN3 SYNC SYNE1 SYNM SYT1 SYT17 SYT2 SZRD1 TAC4 TACC2 TAF10 TAF6 TAF7L TAMALIN TANC1 TANGO2 TANK TARBP1 TATDN3 TAX1BP3 TBC1D10C TBC1D14 TBC1D15 TBC1D2 TBC1D20 TBC1D22B TBC1D9 TBX1 TBXAS1 TCEAL7 TCIM TCN1 TEAD4 TEK TEKTIP1 TENM3 TENT5B TENT5C TEPSIN TESC TEX10 TEX52 TFAP4 TFEB TFIP11 TGFB2 TGFB3 TGFBR2 TGFBR3 TGM2 THBD THBS1 THEM4 THEM5 THNSL1 THSD4 THSD7A TIAM2 TIGD7 TIMP1 TIMP2 TIRAP TLE1 TLE2 TLE3 TLE5 TLL1 TLR4 TLR5 TM4SF1 TM6SF1 TMA7 TMC1 TMC7 TMCC1 TMED1 TMED6 TMEM100 TMEM106A TMEM115 TMEM120B TMEM168 TMEM171 TMEM179B TMEM184B TMEM200A TMEM205 TMEM217 TMEM233 TMEM235 TMEM259 TMEM266 TMEM267 TMEM273 TMEM37 TMEM39B TMEM44 TMEM50B TMEM70 TMEM71 TMEM82 TMEM98 TMPRSS6 TMPRSS9 TNFAIP3 TNFRSF12A TNFRSF1A TNFRSF21 TNFRSF25 TNFSF10 TNFSF15 TNFSF18 TNIP3 TNR TOMM34 TOMM40L TOP1MT TOP3B TOX TP53BP1 TP53I11 TP53TG5 TPGS1 TPK1 TPM1 TPPP TPT1 TRAF3IP2 TRAF4 TRAF7 TRAK1 TRAM2 TRAPPC6B TRIB2 TRIM14 TRIM16 TRIM25 TRIM5 TRIM52 TRIM54 TRIO TRMT1L TRRAP TSACC TSC22D2 TSC22D4 TSEN2 TSPAN13 TSPAN14 TSPAN15 TSPAN7 TSPEAR TSPYL4 TSR3 TSTD2 TTBK2 TTC3 TTC39A TTC39C TTI2 TTN TTYH3 TUBA1B TUBA1C TUBA3D TUBB TUBB1 TUBB2B TUBGCP4 TUG1 TULP4 TUT1 TVP23A TXNDC5 TXNIP TXNRD2 TYMS UACA UBALD2 UBB UBE2D1 UBE2D3 UBE2D4 UBE2E1 UBE2I UBE2L6 UBE4A UBLCP1 UBR4 UFD1 UGCG UHRF2 UNC13B UNC5B UNKL UPB1 UPP1 UQCC3 UQCR10 URB1 UROD USP22 USP3 USP31 USP32 USP34 USP37 USP47 USP50 USP54 USP6 USP8 UVRAG UXT VAMP4 VAMP5 VASH1 VAV3 VCF1 VCL VGLL4 VHL VIM VLDLR VMA12 VPS37B VRK2 VTI1B VWA5A WASF3 WDFY2 WDR24 WDR35 WDR6 WDR73 WDR83 WDR86 WDR88 WFS1 WIPI1 WNT9A WSB2 WWC2 XAF1 XPA XPC XRCC3 XRN2 YBX3 YEATS2 YIPF2 YIPF5 YPEL1 YTHDC2 ZBED3 ZBTB32 ZBTB40 ZC3H10 ZC3H12B ZC3H7B ZFAND4 ZFP36 ZFPL1 ZFYVE21 ZMAT5 ZMIZ2 ZNF155 ZNF205 ZNF219 ZNF22 ZNF224 ZNF276 ZNF30 ZNF32 ZNF337 ZNF343 ZNF358 ZNF365 ZNF384 ZNF385D ZNF428 ZNF446 ZNF48 ZNF483 ZNF503 ZNF513 ZNF517 ZNF57 ZNF587 ZNF593 ZNF598 ZNF618 ZNF641 ZNF652 ZNF668 ZNF70 ZNF704 ZNF710 ZNF770 ZNF785 ZNF789 ZNF814 ZNF821 ZNF827 ZNF839 ZNF860 ZNF878 ZRANB1 ZSCAN16 ZSCAN18 ZSCAN2 ZSCAN21 ZSWIM4 ZSWIM8 ZYX
Column: iovs-65-1-22_s003.xlsx-Sheet1-Ensembl
Caption: DEGs, including their log2 fold changes and adjusted P values can be found in **Supplementary File S1**  Supplement 3

Paper: PMC10777876
